Paper: PMC10103951
Source: Rummagene, which extracts columns of genes from supplementary tables. Genes are given as human symbols even where the study used another organism, and not in the table's order.

Column: media-1.xlsx-S4_qPCR_validation-Host_gene
Caption: intriguingly, ~20% of the RNAseq reads remained unmapped using a standard linear aligner (see **Supplementary Table 1**)
Genes (15): GSK3B, KCNH1, DNAJC6, IL4R, PSEN1, HTT, DSCAM, MAN2A1, PHF21A, ATXN10, NF1, ERC1, SETD2, FOXP1, CBFA2T2

Column: media-1.xlsx-S7_DE2gene_ILB_vs_HC-geneName
Caption: intriguingly, ~20% of the RNAseq reads remained unmapped using a standard linear aligner (see **Supplementary Table 1**)
Genes (18): BBS9, SLAIN1, RNF13, ERC2, SOCS7, LRP1B, PIAS1, PAK3, ATXN1, SHOC2, KATNAL2, SIRT5, ADAM32, ASAP1, DNAJC6, PPFIA2, BIRC6, CSE1L
